Paper: PMC12701712
Source: Rummagene, which extracts columns of genes from supplementary tables. Genes are given as human symbols even where the study used another organism, and not in the table's order.

Column: RAF-25-0059.nxml-Table_2-Unnamed_0
Genes (6): OCA2, LBR, NR3C2, PGRMC1, POR, INSR
